Gene lists read by software from the paper's tables and supplementary files (Rummagene). Names were converted to human gene symbols, whatever the organism studied; row order is not kept.

Genes (14): CDH24 CDH10 CDH5 CDH7 CDH13 CDH20 CDH6 CDH8 CDH18 CDH11 CDH22 CDH9 CDH12 CDH19
Column: pone.0313428.s005.pdf-14-Unnamed_0

Genes (18): CDH24 CDH11 CDH13 CDH3 CDH5 CDH20 CDH8 CDH1 CDH9 CDH4 CDH7 CDH6 CDH12 CDH19 CDH2 CDH10 CDH22 CDH18
Column: pone.0313428.s005.pdf-34-Fig_6A_Raw_data_GTEx_Human_CDHs_transcript_expression; pone.0313428.s005.pdf-35-Fig_6A_Raw_data_GTEx_Human_CDHs_transcript_expression; pone.0313428.s005.pdf-36-Fig_6A_Raw_data_GTEx_Human_CDHs_transcript_expression; pone.0313428.s005.pdf-37-Fig_6A_Raw_data; pone.0313428.s005.pdf-40-Fig_6B_scRNA_expression_in_human_cells_used_for_correlation_analysis; and 4 more

Paper: PMC11581309
